Paper: PMC12524762
Source: Rummagene, which extracts columns of genes from supplementary tables. Genes are given as human symbols even where the study used another organism, and not in the table's order.

Column: ijms-26-09716.nxml-Table_1-Name
Genes (16): RET, CCDC6, TCIM, RREB1, SNRPB, ASCL1, NCOA4, GFRA1, PAM, MBOAT4, CACNA1H, GHRL, CALCA, NAA10, ABCA3, NAA15

Column: ijms-26-09716.nxml-Table_3-Gene
Genes (9): FANCE, BRCA2, BLM, BRIP1, CHEK1, BARD1, NBN, ATR, RPA1
